Paper: PMC3478292
Source: Rummagene, which extracts columns of genes from supplementary tables. Genes are given as human symbols even where the study used another organism, and not in the table's order.

Column: pone.0047581.s002.docx-1-REGULATION_OF_CELL_DIFFERENTIATION; pone.0047581.s001.docx-3-REGULATION_OF_CELL_DIFFERENTIATION
Caption: and cell to cell adhesion were enriched in this list (see Table 6 and **Table S2**)  GO analysis of DEGS from pathway analysis (largest network). (DOCX)  Click here for additional data file
Genes (37): NRCAM, CCNC, RAC1, PTK2, CALR, PLAGL1, EP300, DAD1, STAT3, FMR1, NRP2, TXN, SOD2, HMGB1, PRDX4, DBNL, NCOR2, LEPR, CTNNB1, TIMP2, TNFSF10, TFE3, C1D, KDR, XRCC5, GDI1, IL6R, LRRFIP1, ID2, NR2C1, HDAC7, RAB7A, RTN4, VCAM1, MEF2D, ARG2, CREM

Column: pone.0047581.s001.docx-1-Cellular_homeostasis_and_signaling
Caption: involved in intracellular protein transport, synaptic transmission and cell-cell signaling, p’s <0.01 (Table 2, **Table S1**)  GO Analysis of Differentially Expressed Gene List (p<0.01 FC >1.3). (DOCX)  Click here for additional data file
Genes (165): FBXO5, RBBP6, LEPR, RPS11, MRS2, GLS, DAD1, DTNA, DCLK1, TCP1, MAT2A, RGMB, RPL27A, CAMK2G, DCAF1, CACNB4, CLCN4, SYPL1, NMT2, TNFSF10, MRPL52, PPP3CA, RBMS1, KDR, TIMP2, RAB7A, LRRFIP1, ENPP6, TTC9B, WTAP, EIF2A, C1D, CUL4A, FAT4, FOXN3, CCNC, GABBR2, ZNF71, TRPC1, ARID1B, USP2, SEMA6B, THTPA, CYB5A, RPL38, YAF2, NRCAM, ATP6V0A1, ITPR1, STAM2, ZNF347, DIDO1, ZBTB35, FBL, SNX2, RPL37A, RERE, EP300, SERBP1, GLRX3, HRH3, GDI1, SDHAF3, TACC2, GLUL, SOD2, TFE3, DDX24, SQLE, ATP6V0E1, RPP21, ID2, PLAGL1, RIT2, CALR, USP38, TSPYL1, ZNF286A, FUT6, CHMP2B, ARG2, MEF2D, PRDX4, KIF1B, CACNG2, SNAP25, EEA1, ABCA5, ATP13A5, RPGR, BMPR1B, RPL13A, SCAMP1, RALBP1, DUSP28, SNPH, CDC14B, CPSF6, FASN, CTNNBL1, SLC25A16, MRPL30, CSNK2A2, CREM, CTNNB1, ZNF182, FBXO31, HDAC7, FAIM, GALNT7, NRP2, RTN4, TRMT13, GPM6B, TTF2, TAF1A, FLII, SLC35A3, IL6R, VCAM1, SLC30A5, PIGF, TNPO1, IPO11, NCOR2, EME1, ATP1B1, XRCC5, CACNB2, TINF2, CAPZA2, NR2C1, GNAS, STAT3, RPL23A, UBC, CLIP1, DBNL, SPTBN1, REC8, LMO3, GTF2H2, XPO7, SRP72, PITPNC1, AFF3, VPS13A, IFT20, FMR1, RAC1, CALM3, WDR12, TUSC3, VTA1, TMED4, EIF5B, PDP2, LNPEP, PPP1R15A, APLP2, MSRA, CLTA, TXN, PTK2, HMGB1
